Paper: PMC7796585
Source: Rummagene, which extracts columns of genes from supplementary tables. Genes are given as human symbols even where the study used another organism, and not in the table's order.

Column: 13023_2020_Article_1662.nxml--Gene
Caption: of enzymatic activities in leukocytes and/or fibroblasts and the confirmatory diagnosis by mutation analysis [**2**]  List of storage disorders screened with the UHPLC-MS/MS methodNEU1MAN2B1MANBAFUCA1AGAGLB1HEXBGM2AGAAEPG5FIG4VAC14LAMP2GNPTAB
Genes (14): GNPTAB, FUCA1, MANBA, FIG4, GLB1, HEXB, GAA, MAN2B1, VAC14, AGA, LAMP2, GM2A, EPG5, NEU1
